Gene lists read by software from the paper's tables and supplementary files (Rummagene). Names were converted to human gene symbols, whatever the organism studied; row order is not kept.

Genes (37): ACSS3, AKT2, ARHGEF10L, ATP5F1D, C3, CAV1, CAV2, CENPH, CIRBP, CLPTM1L, DAD1, DDAH2, DHDH, H1-0, HKDC1, HMGCS1, HSD17B2, IFIH1, ITGA2, ITPR2, ITPR3, LDLR, METTL9, MTMR14, NDUFB11, PGAP1, PSMB10, PSMB9, S100A6, SEC11A, SIRT3, SLC11A2, SLC41A3, SRSF3, TMT1B, TP53I11, VWA5A
Column: pr0c00758_si_004.xlsx-Up-regulated_proteins-Gene_name

Genes (123): ADGRE5, ADGRG6, AKAP1, AKAP9, ALCAM, APOE, APP, ARFGAP1, ARG2, ARLN, ATAD2, ATE1, ATXN2, BCAT1, BLTP3B, BUD23, C8orf33, CACHD1, CD46, CDC42EP1, CEMIP, CENPF, CHAF1A, CHCHD6, CHD8, COL6A2, CPT1A, CRELD2, CSNK1D, CSPG4, CTR9, CTSD, CTSL, DDX3X, DNAJB6, DNMT1, DSCC1, EDF1, EFEMP1, EPHA2, ERAL1, ERO1B, ESF1, FADS1, FADS3, FAR1, FRMD6, FSTL1, FTL, GALNT1, GATAD2A, GHITM, GNL3L, GOLGA5, GOLIM4, GOLM1, GPAA1, GPC4, HAUS6, HAVCR1, HMCES, HSPG2, IRF2BP2, ITGA5, LAMA4, LAMB2, LARP6, LGMN, LTBP3, MFN1, MGRN1, MRPL41, MTERF3, MTHFD2, NCOR2, NUP153, OGT, PAX8, PDHA2, PENK, PLAUR, PLD3, POLR2I, PPT1, PRRC2B, PTK7, PUM1, QSOX2, RBM3, RBM42, RELN, RFX5, RIF1, RIOK2, RNASEH2A, ROBO2, RTL8C, SDC2, SDHAF4, SEMA7A, SKA1, SLC4A7, SRPK2, SSU72, STRADA, SYNRG, TAF4, TAFA4, TENM3, TFB1M, TFB2M, TIMMDC1, TMBIM6, TMEM209, TNFAIP3, TNFRSF10B, TRIM4, TXNDC15, TYMS, UHRF1, VGF, YAP1, YTHDF2
Column: pr0c00758_si_004.xlsx-Down-regulated_proteins-Gene_name

Genes (8): RNF114, RNF25, TRIM28, UBE3A, USP14, USP25, USP5, USP7
Column: pr0c00758_si_007.xlsx-Sheet1-Protein_Name

Paper: PMC7945586
